Paper: PMC3798956
Source: Rummagene, which extracts columns of genes from supplementary tables. Genes are given as human symbols even where the study used another organism, and not in the table's order.

Column: bjc2013549a.nxml--Tumorigenicity
Caption: ‘top-ten' list of genes (based on the q-value and fold change) is presented in **Table 1**  Top-ten list of genes that were significantly upregulated or downregulated in the aggressive cell lines for each functional assay (P<0.05, FC; fold change)GenesLAMA5COL4A1IER3ALDH1A3KRT18PRDX2S100A16C9orf58ACTG2TM4SF1COL1A2ALPLMAFBLUMCTHRC1TMEM119ENPP2HAPLN1CDKN2AANGPT1
Genes (18): BGN, CEMIP, DKK1, EPB41L3, FAM20C, GYG2, HACD1, IGFBP4, IL1A, KRT17, KRT18, LOX, MAOA, MGP, MLPH, NPPB, QPCT, TM4SF1

Column: bjc2013549a.nxml--Invasion_Migration
Genes (20): ACTG2, AIF1L, ALPL, BMP4, COL1A2, COL4A1, HAPLN1, IGFBP5, KYNU, LAMA5, LUM, MAFB, NINJ2, NPPB, OLFML2B, P3H2, PLAAT3, RASL12, S100A16, TMEM205

Column: bjc2013549a.nxml--Unnamed_5
Genes (19): BGN, COL1A2, COL4A1, DCN, EEF1A2, GAS1, IER3, IGFBP7, MT1X, OCIAD2, PDGFRA, RBP1, RPS4Y1, S100A4, SNRPN, SNURF, STEAP1, TAGLN, UPP1

Column: bjc2013549a.nxml--Unnamed_7
Genes (20): ACTG2, AIF1L, ALDH1A3, ALPL, ANGPT1, CDKN2A, COL1A2, COL4A1, CTHRC1, ENPP2, HAPLN1, IER3, KRT18, LAMA5, LUM, MAFB, PRDX2, S100A16, TM4SF1, TMEM119

Column: bjc2013549x3.xls-Sheet1-Supplementary_Table_S1_List_of_354_significantly_differentially_expressed_genes_some_with_multiple_probes_in_the_highly_tumorigenic_cell_lines
Caption: Click here for additional data file
Genes (91): AADAT, ACTG2, ADARB1, ALDOC, BAMBI, BAZ1A, BCL11B, BMI1, CADM1, CCNB1IP1, CDK4, CHURC1, COL11A1, COL1A1, CPVL, CSAG1, DCP2, DTX3, EFNB2, EGFLAM, ELF1, ENOSF1, EPB41L3, EPSTI1, EXOSC8, FBN2, FDXR, GJA1, GNG4, GYG2, HACD1, HES4, HS3ST3A1, HSD17B8, IL1A, INHBE, JADE3, JARID2, KISS1, KLF2, KRT17, LCP1, LEF1, LEPROTL1, LTO1, MAGEA10, MAOA, MATN2, METTL1, MRPS31, MXRA7, NARS1, NES, NET1, NPPB, NRIP1, NT5C, OCIAD2, PHF11, PKP4, PLAC8, PLAT, PPA2, PPP6R3, PROS1, PROSER1, QPCT, RAC2, RAP2A, RBM3, RIMS3, RUNX2, SATB2, SDC2, SERPINB1, SH3BGRL, SLC7A1, SUN3, SUZ12, TAGLN, TCEA3, TDG, TFDP1, TGM2, TM9SF2, TSPAN31, TSPAN7, TYMS, UXT, ZEB2, ZNF22

Column: bjc2013549x3.xls-Sheet1-Unnamed_5
Caption: Click here for additional data file
Genes (240): ABCC3, ACOX2, ADA, ADIRF, ADM, ADORA2B, AHNAK2, AKR1B10, AKR1C3, ALDH3A2, ALDOA, ALG3, ANGPTL4, ANPEP, AP2M1, ASMTL, BAG3, BCAS4, BCL6, BEX4, BGN, C8orf76, CA12, CAMK2N1, CAV1, CAVIN1, CAVIN3, CBR3, CCL2, CCL7, CCNA1, CD44, CD9, CDC25B, CDH6, CEMIP, CFH, CITED2, CITED4, CLDN11, COL1A2, COL6A1, COL6A2, COL6A3, CPA4, CRABP2, CRIP2, CTSA, CTSB, CTSC, CTSD, CTSK, CYB5R2, CYGB, DAB2, DCN, DENND2A, DHRS3, DKK1, DUSP1, EFEMP1, EFEMP2, EFHD2, EMP1, ENG, EPAS1, EPHX1, EPS8, ERRFI1, FAH, FAM20C, FAM43A, FAM89B, FBLN1, FBXO2, FBXO32, FBXO6, FGFRL1, FHL1, FHL2, FLRT3, FNDC5, FOSL1, FST, G6PD, GAS1, GCLM, GLS, GMPR, GPRC5A, GRAMD2B, GREM1, GRINA, GYPC, H2AJ, HELZ2, HLA-C, HPCAL1, HSD17B2, HSPA2, ICAM3, ID1, IFI44, IFI6, IFIT2, IFITM1, IFITM2, IGFBP3, IGFBP4, IGFBP5, IGFBP6, IRF7, ITGA11, ITGA5, ITPR3, KAZALD1, KCNIP3, KCNK6, KDELR2, KDELR3, KIF20A, KRT18, KRT81, KRTAP1-1, KYNU, LAMA4, LAYN, LDB2, LDOC1, LMNA, LOX, LOXL1, LPAR1, LPCAT1, LRCH4, LTBP3, LY6E, MGAT1, MGMT, MGP, MGST1, MLPH, MMP1, NABP1, NDRG1, NFIX, NIBAN2, NKD2, NME3, NMRAL1, NNMT, NPTX1, NQO1, NTF3, OAS2, OASL, PDE5A, PDGFRA, PDGFRL, PHLDA1, PIGX, PIM1, PLAAT4, PLAU, PLEC, PLEKHF1, PLSCR4, PNMA2, PPP1R18, PPP2R2B, PRAME, PRRX2, PRSS23, PTGR1, PTP4A3, RASD1, RASIP1, RBCK1, RCN3, RDH10, RGS4, RIPOR2, RPL39L, RPP25, RRAGA, RRBP1, RTL8C, SBSPON, SCARA3, SCG2, SCNN1A, SDC4, SEC61A1, SERINC2, SERPINH1, SGK1, SHROOM2, SIRPA, SLC16A3, SLC2A12, SLC2A8, SLIT2, SLPI, SMIM3, SMOX, SNTB1, SORCS2, SPARC, SPOCD1, SPOCK1, STARD5, STC1, STEAP1, STMN3, SVIL, TENT5C, TGFBI, THBS1, THBS2, THY1, TM4SF1, TMEFF2, TMEM184B, TMOD1, TNFAIP6, TNFRSF11B, TNFRSF19, TPM2, TPM4, TRIB1, TXNRD1, UBE2L6, UBTD1, UGCG, VGF, ZFP36, ZFP64, ZNF365, ZNF467, ZYX

Column: bjc2013549x5.xls-Sheet1-Supplementary_Table_S3_List_of_206_significantly_differentially_expressed_genes_some_with_multiple_probes_in_the_highly_migratory_and_invasive
Caption: Click here for additional data file
Genes (150): ACTA2, ACTG2, AGRN, AIP, AMPH, ANKRD1, ARHGEF16, ARMCX2, BAIAP2L1, BHLHE40, BOK, CACNG6, CADM1, CCDC9B, CCN2, CCND1, CCND2, CD70, CDC42EP4, CDK6, CENPV, CGNL1, CLDN1, CMTM7, COL11A1, COL4A1, COL4A2, COL8A1, CRIP1, CRMP1, CSRNP1, CSRP1, CTSV, CYTL1, DCTN2, DLC1, DSE, DTX3, DYSF, EEF1A2, EFNB3, EGFLAM, EPB41L3, ETV6, FAM171A1, FKBP11, FOXS1, FRAS1, FSTL3, GADD45A, GAL, GAS6, GASK1B, GFPT2, GLCE, GSDME, GSPT2, GSTT1, H2BC12, H2BC12L, HAPLN1, HLA-B, HMX2, IER3, IGFBP7, ITGAV, ITM2C, JPH3, JUP, KISS1, KLF9, KLHL5, KRT17, KRT18, KRT8, LAMA1, LAMA5, LEPROTL1, LPP, LRATD2, LRRC1, LTA4H, MACROH2A2, MANF, MATN2, MBD6, MDK, MFGE8, MYL9, NDN, NECTIN2, NIN, NMU, NNMT, NPPB, NUP62CL, OCIAD2, PAMR1, PBDC1, PDGFRB, PIM1, PIP4K2C, PKP4, PLAAT3, PLAC8, PLAT, PLAUR, PLEK2, PMEPA1, PNMA2, PRKCA, QPCT, QRFPR, RAB20, RAB3IP, RAC2, RBP1, RBPMS2, RGS16, RUNX1, SAV1, SERTAD4, SFRP1, SIX4, SLC16A5, SLC2A3, SNRPN, SNURF, SORT1, SRGN, SRPX, ST3GAL5, ST6GAL1, SUN3, TAGLN, TGFBI, TMEM200A, TNNC1, TNNT1, TPM1, TRIB3, TSPAN31, TUBB2B, UBALD2, UPP1, YOD1, ZNF22, ZNF518B, ZNF544, ZSCAN18

Column: bjc2013549x5.xls-Sheet1-Unnamed_5
Caption: Click here for additional data file
Genes (46): ADAM15, ALDH1A1, ANGPTL4, APCDD1, ATP5MC1, BGN, CACYBP, CBR3, CHAF1B, COL1A2, DCN, DKK1, FIP1L1, GAS1, HPCAL1, IFIT1, IRX5, KCNJ2, KCTD12, KYNU, LAMA4, LDB2, LPAR1, LSS, MAFB, MFAP4, MGST1, MT1X, MYC, NDRG1, NQO1, PAGR1, PANX3, PDGFRA, PRAME, PTDSS1, RPS4Y1, RPS7, S100A4, SERPINI1, SOST, SPOCK1, STEAP1, TMEM119, TNFRSF19, UCHL1

Column: bjc2013549x6.xls-Sheet1-Supplementary_Table_S4_List_of_300_significantly_differentially_expressed_genes_some_with_multiple_probes_in_the_rapidly_proliferating
Caption: Click here for additional data file
Genes (194): ACTG2, ADIRF, AEBP1, AFAP1, AHNAK2, AIF1L, ALDH1A2, ALDH1A3, ALDH3A1, AMPH, APEH, ARAP3, ARHGDIB, ARHGEF16, ASS1, AXL, BBS2, BEX4, BIRC3, CAV2, CAVIN1, CAVIN2, CCDC9B, CCL2, CCN2, CCND1, CCND2, CCNDBP1, CD70, CDC42EP4, CDC42EP5, CDCA7L, CDH13, CDH6, CDK6, CFH, CIRBP, CLDN1, CNTNAP1, COL16A1, COL18A1, COL3A1, COL4A1, COL4A2, COL6A3, COL8A1, CPA4, CPXM1, CRABP2, CRIP1, CRIP2, CRMP1, CSF2, CTTN, CXCL16, CXCL8, CYGB, CYP26B1, CYTL1, DCBLD2, DDR1, DPYSL3, DPYSL4, EBI3, ECM1, EEF1A2, EFEMP1, EFNB3, EGR1, EMILIN2, EMP1, EVA1A, FAM107B, FAM241B, FDXR, FEZ1, FHL2, FLOT2, FNBP1, FOXF1, FST, GAMT, GBP2, GFPT2, GLMP, GPX1, GSDMD, GSTT1, HCFC1R1, HLA-B, HSD17B2, IER3, IFITM1, IFITM3, IGFBP6, IGFBP7, IL1A, IL1B, IL32, ITGA3, ITPR3, JUP, KCNK6, KCTD14, KHDRBS3, KISS1, KLHL29, KRT17, KRT18, KRT8, LAMA1, LAMA5, LAMC2, LGTN, LHPP, LPXN, LRRC20, LRRC23, MFAP2, MFAP5, MGARP, MGP, MT1A, MT2A, MVP, MYEOV, NFKB1, NKD2, NPPB, OLFM1, OLR1, P3H2, PALM, PAMR1, PAQR4, PARP6, PHLDA1, PIK3IP1, PLAAT3, PLAT, PLAU, PLSCR4, PRDX2, PRKCH, PTPRK, PYCARD, RAB3IP, RAC2, RASL12, RHBDF1, RHBDF2, RHOU, RING1, RPS6KA2, S100A16, S100A2, S100A3, S100A6, SCRN1, SDC1, SERPINA1, SERPINA3, SFRP1, SGK1, SLC14A1, SLC2A3, SLFN11, SLPI, SOX9, SQSTM1, STMN2, STMN3, SUN3, TAPBP, TCIM, TFPI, TGM2, THEM6, THY1, TM4SF1, TMEM200A, TMEM205, TMOD1, TNFAIP2, TNNT1, TNS3, TSPAN13, TSPAN9, TUBB2B, TXNIP, TXNRD2, UBE2L6, UPP1, ZNF185

Column: bjc2013549x6.xls-Sheet1-Unnamed_5
Caption: Click here for additional data file
Genes (97): ACTA2, AKR1B1, ALDH1L2, ALPL, AMBN, ANGPT1, APCDD1, BYSL, CALHM6, CBR1, CBR3, CCDC3, CCN4, CCND3, CD24, CD248, CD36, CDKN2A, COCH, COL10A1, COL11A1, COL1A1, COL1A2, CPE, CSK, CTHRC1, CTSC, CYP1B1, DAAM2, DDIT3, DDX39A, DLX1, DLX5, DSTN, ELL2, ENPP2, EYA1, FGFBP2, FGFR3, FNDC1, FUCA2, GJA1, GPNMB, HAPLN1, HOMER2, HS3ST3A1, IBSP, IFITM5, INSIG1, ITGA11, KYNU, LRRC17, LUM, MAFB, MATN2, MEF2C, MYC, MYL9, NCAM1, NDUFA12, NEU1, NINJ2, NPTX2, OLFML2B, P4HA2, PANX3, PCOLCE, PCOLCE2, PDGFD, PDLIM7, PLTP, PRICKLE4, PRUNE2, PSMG1, PTDSS1, PTH1R, RPP25, RPS4Y1, RUNX2, SATB2, SERPINB7, SFRP2, SLC29A1, SNTB1, SOST, SP7, SPANXA1, SPANXC, SPESP1, SQLE, STEAP3, TBX2, TCEA3, TENT5A, TFRC, TMEM119, TRPV4

Column: bjc2013549x4.xls-Sheet1-Supplementary_Table_S2_List_of_35_significantly_differentially_expressed_genes_some_with_multiple_probes_in_the_highly_clonogenic_cell_lines
Caption: Click here for additional data file
Genes (23): ACTG2, AIF1L, ALDH1A3, ASS1, CCND1, COL3A1, COL4A1, COL6A3, CRIP1, IER3, LAMA5, NPPB, OLFM1, P3H2, PAMR1, PLAAT3, RASL12, S100A16, SFRP1, TM4SF1, TMEM205, TXNIP, VAMP5

Column: bjc2013549x4.xls-Sheet1-Unnamed_5
Caption: Click here for additional data file
Genes (12): AKR1B1, ALPL, BMP4, COL1A2, CYBA, HAPLN1, IGFBP5, KYNU, LUM, MAFB, NINJ2, OLFML2B
